Paper: PMC6428949
Gene lists read by software from the paper's tables and supplementary files (Rummagene). Names were converted to human gene symbols, whatever the organism studied; row order is not kept.

Column: kcj-49-338-s001.xls-kcj-49-338-s001-Unnamed_2
Caption: between SNPs and incident AF were identified (p<5×10−8).12)14)15)16)17) The selected SNPs are listed in **Supplementary Table 1**  Supplementary Table 1Profiles of the 20 candidate AF-susceptibility SNPs
Genes (14): CAND2, CAV1, SYNE2, ZFHX3, KCNN3, TBX5, PRRX1, HCN4, AOPEP, SYNPO2L, GJA1, PITX2, CUX2, NEURL1
